Source: Rummagene, which extracts columns of genes from supplementary tables. Genes are given as human symbols even where the study used another organism, and not in the table's order.

Genes (6): CORO1A, PSAP, CAPZA1, HSPA1A, JCHAIN, HSPA5
Column: fmolb-10-1327233.nxml--Gene_name
Caption: kDa glucose-regulated protein (Grp78) and Heat shock 70 kDa protein 1A and 1B (Hspa1a/1b) (**Table 1**)  List of the six most representative proteins identified in all samplesCORO1ACAPZA1IGJPSAPHEL-S-89nHSPA1A

Paper: PMC10720708
